Source: Rummagene, which extracts columns of genes from supplementary tables. Genes are given as human symbols even where the study used another organism, and not in the table's order.

Genes (205): ACP1, ACVR2B, ADCY9, ADPGK, AGPAT1, AMIGO2, ANKRD12, ANKRD31, AP1S1, AP2A2, APOBR, ARFRP1, ASB16, ASB4, ASCC1, ATP6V1E2, BLTP3A, BRCA1, BTBD2, BTN3A2, BUD31, CACNA1H, CBX5, CCDC152, CCDC30, CCDC57, CCND3, CCNH, CD180, CD302, CDC25B, CENPE, CENPO, CHFR, CHRNE, CHST3, CLYBL, CMTR2, COMMD10, CPNE7, CPS1, CSMD1, CSTPP1, CYB5B, DDX42, DNAH1, DNAJC11, DYRK1A, EDEM3, EML6, ENTREP3, EP400, ERAP1, ERI1, EXD1, EXOC3, FABP2, FAM222B, FBXL18, FHIP1B, FLT3, FUT1, GDF15, GFI1, GIGYF1, GLP1R, GLS2, GLTP, GPR78, GRID1, GTSE1, H2BC1, HAAO, HCAR3, HELZ2, HEYL, HHIP, HLA-A, HLTF, INSYN2B, IPO9, IQSEC1, KCND3, KCNJ11, KCNK3, KDM3A, KDM7A, KIAA0586, KIF1C, KIF24, KIF3B, KLC2, KLHL24, KMT2D, LGR4, LIMD1, LINGO1, LMX1B, LRRC45, LUZP1, MAD2L1BP, MAP2K2, MAP4K5, MARCHF7, MFAP3, MFHAS1, MGA, MINK1, MLXIP, MLXIPL, MMD, MMEL1, MPIG6B, MYBPHL, MYO1G, NCR3LG1, NECTIN2, NEIL2, NEO1, NF1, NFAT5, NOP14, NPTX1, NUDT3, ORAI1, PANK4, PATJ, PCDHGC5, PCED1A, PCGF3, PDIA2, PDILT, PIK3R3, PKHD1, PLCB3, PPP1CB, PRRC2A, PRUNE1, PRUNE2, PSCA, PSMC5, PSMD13, PSMD9, PTCD1, PTPRN2, RC3H1, RELA, RESP18, RETREG3, RFWD3, RIMS2, RP1L1, RPAP1, SCAMP1, SCFD2, SETBP1, SETD5, SGF29, SKAP1, SLC17A4, SLC25A2, SLC35E2B, SLC39A8, SMAD3, SMG6, SNX19, SOS2, SP4, SPATA19, SPTBN5, SRRT, SSR3, STAB1, STK24, SUN1, SYNM, TANGO2, TAOK2, TBC1D31, TLN1, TP53BP1, TRAP1, TRIOBP, TRMT61B, TRPS1, TSPAN2, TUBG2, UBAP1, UBN1, UBR4, UBXN4, UMOD, USP35, VANGL2, WASHC4, ZAN, ZC3H4, ZFAT, ZFHX3, ZMIZ2, ZNF266, ZNF646, ZNF789, ZNFX1, ZSCAN31
Column: Table_1.xlsx-Supplymentary_Table_1-Gene
Caption: adiposity. Of these SNPs, 230 appeared to be associated with adiposity (p < 5.0E-05) (**Supplementary Table S1**)  The identified 230 BMI-associated m6A-SNPs (p < 5.0E-05)  Click here for additional data file

Genes (26): ACVR2B, ADPGK, ASB16, CENPE, CYB5B, DNAJC11, EP400, FBXL18, FUT1, GDF15, HEYL, IPO9, KCNJ11, LINGO1, MFAP3, MFHAS1, NECTIN2, ORAI1, PRRC2A, RELA, SP4, SSR3, SYNM, TAOK2, TRAP1, TRMT61B
Column: fcell-08-00551.nxml--Gene
Caption: SNPs may act as multifunctional variants to affect the transcriptional regulation of local genes (**Table 1**)  List of identified BMI-associated m6A-single-nucleotide polymorphismsIPO9TAOK2PRRC2AADPGKMFHAS1MFAP3TRAP1FBXL18DNAJC11TRMT61BACVR2BSP4ASB16KCNJ11GDF15ORAI1PVRL2HEYLLINGO1RELACENPESYNMSSR3EP400CYB5BFUT1

Paper: PMC7358408
